Paper: PMC12679810
Source: Rummagene, which extracts columns of genes from supplementary tables. Genes are given as human symbols even where the study used another organism, and not in the table's order.

Column: v1.xml-Table_1-Gene
Genes (11): ACADM, CD36, CPT1A, CPT1B, CPT1C, CPT2, FABP1, FABP4, FABP5, SLC27A2, SLC27A5
